Paper: PMC6928867
Gene lists read by software from the paper's tables and supplementary files (Rummagene). Names were converted to human gene symbols, whatever the organism studied; row order is not kept.

Column: ijms-20-05934.nxml--Unnamed_0
Caption: TFs”. By this means, we retrieved 14 TFs that interact with SC-overexpressed homeobox proteins (**Table 3**)  List of transcription factors which physically interact with spinal cord-overexpressed HOX proteinsHOXA5HOXB5HOXB6HOXB7, HOXB8HOXB8
Genes (10): HOXA2 HOXB3 HOXD8 HOXB6 HOXA5 HOXA4 HOXB8 HOXB2 HOXB7 HOXB5

Column: ijms-20-05934.nxml--Gene_Symbols_Bold_and_Names_of_TFs_Interacting_with_SC-Overexpressed_HOX_Proteins
Genes (14): PBX3 ALX4 NKX2-1 DDIT3 FOXO1 TWIST1 SOX2 TCF21 HRAS SMAD1 ZNF707 HOXC4 FOXA2 PBX1
